Paper: PMC13792395
Gene lists read by software from the paper's tables and supplementary files (Rummagene). Names were converted to human gene symbols, whatever the organism studied; row order is not kept.

Column: RA-OLF-D6RA09167A-s001.pdf-16-S5
Genes (6): RPS15, RPS20, RPS21, PSMD1, RPS23, RPS5

Column: RA-OLF-D6RA09167A-s001.pdf-20-S8
Genes (5): RPS21, RPS18, RPS19, RPS17, RPS23

Column: RA-OLF-D6RA09167A-s001.pdf-21-Unnamed_1
Genes (6): RPS24, RPS17, RPS23, RPS19, RPS5, RPS20
